Paper: PMC5403337
Source: Rummagene, which extracts columns of genes from supplementary tables. Genes are given as human symbols even where the study used another organism, and not in the table's order.

Column: ol-13-04-2089.nxml--Gene_symbol
Caption: the poor survival of patients with CRC in the GSE14333 dataset (Tables II and **III**)  Oxaliplatin resistance genes associated with the survival of patients with colorectal cancer in the GSE14333 datasetMMP16GPHA2IRX1FKBP6RAB17MYH7BTLX2HTR4PIK3R5SCGB1D1P2RX3ID4A2MIPMKTEX13ACRYBB3GPR112C12orf49ECEL1CHADLCCNKGAP43TSPAN7NOB1SYT12NTMSYCE2PRKACGRNF146KCNMA1ETS1EDA2RADARB2-AS1RCBTB1SNAI2VWA5B1PXDNDUOX2ADAMTS20FGF11ATXN1LMUC16APOBEC3BRGS2DUSP1CHRNA1MFGE8APOL5HAS2AUHHAUS4ZFP57BOLLXPR1MLXIPCEACAM19KLF12BLVRBGLTPD1EID2
Genes (59): A2M ADAMTS20 ADGRG4 APOBEC3B APOL5 ATXN1L AUH BLVRB BOLL CCNK CEACAM19 CHADL CHRNA1 CPTP CRYBB3 DUOX2 DUSP1 ECEL1 EDA2R EID2 ETS1 FGF11 FKBP6 GAP43 GPHA2 HAS2 HAUS4 HTR4 ID4 IPMK IRX1 KCNMA1 KLF12 MFGE8 MLXIP MMP16 MUC16 MYH7B NOB1 NTM P2RX3 PIK3R5 PRKACG PXDN RAB17 RCBTB1 RGS2 RNF146 SCGB1D1 SNAI2 SPRING1 SYCE2 SYT12 TEX13A TLX2 TSPAN7 VWA5B1 XPR1 ZFP57
